Source: Rummagene, which extracts columns of genes from supplementary tables. Genes are given as human symbols even where the study used another organism, and not in the table's order.

Genes (6): SRSF1, NCBP2, MAGOHB, SNRPA1, PQBP1, THOC2
Column: HEP4-6-3578-s001.docx-1-qRT-PCR_Primers
Caption: Strand cDNA Synthesis Kit (Roche). Specific primers of sizes ranging from 20–25 bp (Table **S2**)  Figure S1 Association of circRNA abundance with prognosis and clinical features.(A,B) The Pextreme group had larger tumor size and more severe vascular invasion than the Pstable group. (C) Compared with the Tstable group, the Textreme group had more tumors. (D,E) Patients were divided into four groups based on circRNA index (CRI) in tumor and peritumor, and there were significant differences in overall survival and prognosis among the four groups Figure S2 Association of circRNA expression with CD8+ T‐cell infiltration. (A) Higher expression of hsa_circ_0007444 was associated with lower CD8+ T‐cell infiltration. (B) Higher expression of hsa_circ_0009043 was associated with lower CD8+ T‐cell infiltration Figure S3 Comparison of CCK8 assay between small interfering RNA (siRNA) groups and matched control groups Figure S4 Result of wound‐healing assay for siRNA groups and matched control groups Table S1 Group categorization of sample based on CRI in peritumor and tumor Table S2 The sequences of quantitative real‐time polymerase chain reaction primers Table S3 The sequences of siRNA  Click here for additional data file

Paper: PMC9701485
